Paper: PMC4061082
Gene lists read by software from the paper's tables and supplementary files (Rummagene). Names were converted to human gene symbols, whatever the organism studied; row order is not kept.

Column: pone.0100201.s001.xlsx-Sheet1-Gene_Symbol
Caption: of numerous WNT signaling pathways members including WNT ligand molecules, frizzled receptors and catenins (**Table S1**)  Bovine granulosa cell expressed WNT signaling pathway members identified by RNA sequencing.(XLSX)  Click here for additional data file
Genes (118): AIDA, ANKRD6, APC, APC2, APCDD1, AXIN1, AXIN2, BCL9, BCL9L, CALM1, CALM3, CAMK1, CAMK1D, CAMK1G, CAMK2A, CAMK2B, CAMK2D, CAMK2G, CAMK2N1, CAMK2N2, CCN5, CCND1, CCND2, CCND3, CSNK1A1, CSNK1D, CSNK1E, CSNK1G1, CSNK1G2, CSNK1G3, CSNK2A1, CSNK2A2, CSNK2B, CTNNA1, CTNNA2, CTNNAL1, CTNNB1, CTNNBIP1, CTNNBL1, CTNND1, CTNND2, DAAM1, DACT1, DVL1, DVL2, DVL3, FRAT1, FRAT2, FZD1, FZD10, FZD3, FZD4, FZD5, FZD7, FZD8, FZD9, GSK3A, GSK3B, JUN, JUNB, JUND, LEF1, LRP5, LRP6, MAP3K7, MAPK8, MAPK8IP1, MAPK8IP3, MARK1, MARK2, MARK3, MARK4, MYC, NFAT5, NFATC1, NFATC2, NFATC2IP, NFATC3, NFATC4, NIN, NKD1, NKD2, NLK, PPP3CA, PPP3CB, PPP3CC, PRKCA, PRKCD, PRKCE, PRKCH, PRKCQ, PRKCZ, PYGO1, PYGO2, RAC1, RAC2, RAC3, RHOA, ROR2, RYK, SFRP1, SFRP2, SFRP4, SFRP5, TAB2, TAB3, WIF1, WLS, WNT10A, WNT11, WNT16, WNT2B, WNT5A, WNT5B, WNT7B, WNT8B, WNT9A, WNT9B
